Paper: PMC7160420
Source: Rummagene, which extracts columns of genes from supplementary tables. Genes are given as human symbols even where the study used another organism, and not in the table's order.

Column: ONCO-25-e634.nxml--Gene_name
Caption: final list of potential diagnostic biomarkers (see Fig. 1 for filtering steps). The top **2**  Overview of the top 21 candidate proteins emerging from tissue secretome identified by mass spectrometry analysisANXA8SERPINB5NSUN2UBR4HK2MUC5BSFNMXRA5PLAAGBP2PTK7GBP1DNM2ZYXCHORDC1NMITHBS2PFKMUBE4ACCDC80SRRT
Genes (21): GBP1, GBP2, SERPINB5, HK2, THBS2, UBE4A, SFN, CHORDC1, UBR4, DNM2, PLAA, SRRT, PFKM, PTK7, ANXA8, ZYX, NSUN2, MXRA5, MUC5B, NMI, CCDC80
